Paper: PMC10192798
Gene lists read by software from the paper's tables and supplementary files (Rummagene). Names were converted to human gene symbols, whatever the organism studied; row order is not kept.

Column: sj-docx-1-tej-10.1177_20417314231172574.docx-2-Gene
Caption: sj-docx-1-tej-10.1177_20417314231172574 – Supplemental material for Non-hypertrophic chondrogenesis of mesenchymal stem cells through mechano-hypoxia programing  Click here for additional data file
Genes (9): ACAN, COL10A1, COL1A2, COL2A1, RPL13A, SOX9, TGFB1, VEGFA, YWHAZ
